Paper: PMC9793522
Source: Rummagene, which extracts columns of genes from supplementary tables. Genes are given as human symbols even where the study used another organism, and not in the table's order.

Column: 12864_2022_9061_MOESM3_ESM.csv--symbol
Caption: index for a decision tree, and it reflects the classification power of each variable [**3**]  Additional file 3
Genes (65): ACAN ATOH8 C1orf210 CCL1 CCL11 CCL13 CCL7 CCL8 CD79B CSF2RB CSH1 CSHL1 CX3CR1 DLX6 EDAR ENTHD1 FAM13A GH1 GH2 GRAP2 HAPLN3 HEPACAM2 HORMAD2 ICAM2 KRT1 KRT3 KRT33A KRT33B KRT34 KRT4 KRT76 KRT77 KRT78 KRT79 KRT8 KRTAP16-1 KRTAP17-1 KRTAP29-1 KRTAP9-2 KRTAP9-3 KRTAP9-7 KRTAP9-8 KRTAP9-9 LCTL LIPF LIPJ MAN1C1 MFGE8 MYCN NCAM2 NXPH1 PRDM8 PRR29 RNLS SAMD9L SCN4A SDHAF3 SERPINA11 SFTPA2 SLC6A11 SMAD3 SMAD6 ST6GAL2 VPREB1 VPS50

Column: 12864_2022_9061_MOESM2_ESM.csv--UCSC_RefGene_Name
Caption: index for a decision tree, and it reflects the classification power of each variable [3**2**]  Additional file 2
Genes (1933): AACS AAK1 AARD ABCC3 ABCC6 ABCF2 ABLIM3 ABO ABTB2 ACACB ACADSB ACBD6 ACR ACSBG1 ACSF2 ACTA1 ACTG2 ACTL6B ACTN2 ACTN3 ACTRT2 ADA ADAM11 ADAM7 ADAMTS10 ADAMTS2 ADAMTS7 ADAMTS9 ADAP2 ADAR ADARB2 ADCY3 ADCY5 ADCY9 ADGRA1 ADGRA2 ADGRB1 ADGRD1 ADGRG5 ADGRL3 ADHFE1 ADORA2B ADRA1B ADRA2B ADSS1 AEN AFF1 AGAP2 AGAP5 AGBL2 AGBL4 AGRN AGXT AHNAK2 AHRR AIP AIRE AIRIM AK7 AK8 AKNAD1 AKR7A3 ALDH1A3 ALDH1L1 ALDH3A1 ALKBH7 ALLC ALPG ALPI ALPK3 ALPL ALPP ALX3 ALX4 AMBRA1 AMDHD1 AMN AMOTL1 AMZ1 ANGEL1 ANGPT1 ANGPT4 ANGPTL6 ANKFN1 ANKLE2 ANKRD11 ANKRD24 ANKRD34C ANKRD40CL ANKRD42 ANKRD9 ANKS4B ANO2 ANO7 ANO9 ANP32B ANPEP ANTXRL ANXA4 AOPEP AP2A2 APOA1 APOA2 APOBEC3A APOBEC3B APOC1 APOE AQP12A AQP12B AQP8 ARAP1 ARF4 ARHGAP22 ARHGAP31 ARHGAP35 ARHGAP40 ARHGAP45 ARHGDIB ARHGEF10 ARHGEF12 ARHGEF3 ARID5A ARL15 ARL5C ARL6IP5 ARMC2 ARMH1 ARPP21 ARRDC5 ARSG ARSI ASAH2B ASB18 ASB2 ASPG ASPSCR1 ASTL ATG4D ATOH8 ATP1A2 ATP1B2 ATP4B ATP6V1B1 ATP8B4 ATP9A ATP9B AVP B3GALT4 B3GNT3 B3GNT7 B3GNT9 B4GALNT3 B9D1 BAHCC1 BAIAP2L1 BAIAP2L2 BAIAP3 BAK1 BAMBI BARX1 BATF BATF2 BCAR3 BCAT1 BCL2L10 BCL3 BCL9L BEAN1 BEST2 BEST4 BFSP2 BHLHA9 BHMT BICRAL BIN3 BLK BLVRB BMP3 BMP7 BMP8A BNIP3 BNIP5 BRD1 BRD3 BRSK1 BRSK2 BSCL2 BSND BSPRY BSX BTG4 BTK C10orf120 C11orf52 C11orf91 C12orf71 C14orf180 C16orf54 C17orf67 C1QA C1QTNF8 C1orf159 C1orf56 C20orf202 C22orf42 C2orf72 C3 C3orf22 C3orf52 C5orf52 C6orf132 CA4 CA6 CA7 CA8 CA9 CABLES2 CABP4 CACNA2D4 CACNB3 CACNG3 CALHM6 CAMK4 CAMTA1 CAPG CAPN1 CAPN11 CAPN13 CAPN14 CAPN15 CARD10 CARD14 CARD8 CASD1 CASKIN1 CASQ1 CATSPER1 CATSPER4 CAVIN1 CBFA2T3 CBX7 CBY3 CCDC102A CCDC127 CCDC13 CCDC137 CCDC157 CCDC159 CCDC198 CCDC28B CCDC3 CCDC57 CCDC70 CCDC88B CCDC88C CCDC92 CCK CCKBR CCL1 CCL13 CCL17 CCL7 CCL8 CCM2L CCN1 CCR7 CCT5 CD164L2 CD19 CD248 CD300A CD300C CD300LG CD5 CDA CDC42BPG CDC42EP1 CDCA5 CDH1 CDH15 CDH16 CDH20 CDH22 CDH23 CDH4 CDH5 CDHR4 CDKAL1 CDRT15 CDX1 CDYL2 CELA3A CELA3B CELF6 CELSR1 CELSR2 CELSR3 CENPT CEP41 CES3 CES4A CFAP251 CFAP299 CFAP46 CFAP58 CFAP97D1 CGB7 CGNL1 CHD5 CHERP CHIT1 CHMP4A CHMP7 CHP2 CHPF2 CHRDL2 CHRNA2 CHRNA4 CHRNA6 CHRNG CHST13 CHST6 CIB4 CIBAR2 CIDEC CIITA CILP2 CIMAP1C CIMIP2C CIROZ CLDN25 CLEC16A CLEC18B CLEC18C CLEC2L CLINT1 CLIP3 CLMN CLMP CLPSL1 CLU CLVS1 CMTM8 CNBD2 CNDP1 CNFN CNKSR3 CNN1 CNR2 CNTN2 CNTNAP1 COL17A1 COL1A1 COL20A1 COL21A1 COL22A1 COL23A1 COL24A1 COL26A1 COL5A1 COL5A2 COL6A1 COL6A2 COL8A2 COL9A1 COQ3 CORO2B CORO7 COX19 COX6A2 CPA3 CPD CPEB1 CPLANE1 CPLX1 CPLX3 CPNE2 CPNE8 CPNE9 CPQ CPXM2 CRADD CREB3L1 CRIP2 CRISPLD1 CRTAC1 CRTAP CRTC2 CRYAA CRYBA4 CRYBB1 CRYBB2 CRYBB3 CRYBG2 CSF1R CSF2 CSF2RB CSNK1G2 CSPG4 CTRB1 CTRB2 CTSO CTTNBP2NL CUBN CUEDC1 CUX2 CWH43 CXCL14 CXCL17 CXCR1 CXCR5 CYBA CYP11A1 CYP1A2 CYP1B1 CYP26B1 CYP26C1 CYP27A1 CYP27B1 CYP27C1 CYP2F1 CYP3A4 CYP3A7 CYP4X1 CYP7B1 CYRIA CYTH3 CYTH4 CYTL1 DAAM2 DAB2IP DAGLA DAO DBNDD1 DCANP1 DCHS1 DCLK1 DCUN1D2 DDAH1 DDX1 DDX21 DDX24 DDX59 DDX60L DEAF1 DEDD2 DEFB132 DENND11 DENND1A DENND1C DENND2B DENND3 DGKI DGKQ DHRS3 DHRS7B DIP2C DIRAS1 DIXDC1 DLGAP2 DLX5 DMWD DNAAF5 DNAH10 DNAH12 DNAH17 DNAH2 DNAH3 DNAH6 DNAI2 DNAJC22 DNAJC5G DOC2A DOCK10 DOCK2 DOT1L DPEP2 DPRX DPT DPYD DRAM1 DRC11 DRC12 DRC7 DRD4 DRICH1 DST DTD2 DTHD1 DTL DUSP2 DUSP23 DYRK4 EBF3 ECE1 ECHDC2 ECHDC3 ECSCR EDAR EEPD1 EFCAB12 EFNB1 EFR3B EGFL8 EHD1 EHD4 EHMT1 EIF2AK4 EIF5AL1 EIPR1 ELANE ELAPOR1 ELF2 ELF5 ELFN1 ELFN2 ELL3 EMB EMP2 ENGASE ENHO ENO1 ENTHD1 EP400 EPB41L4A EPC2 EPCAM EPHA10 EPHA2 EPHA4 EPHA8 EPHB1 EPHB4 EPOP EPPK1 EPS8L2 EPX ERC2 ERN1 ESPN ESRRB ESYT3 ETV3L EVA1A EVA1B EVPL EXD3 EXOC3 EXOC3L2 EXOC4 EXOSC2 F12 F2 FA2H FAH FAM13A FAM163B FAM167B FAM171A1 FAM174B FAM177B FAM178B FAM194C FAM228A FAM24A FAM43B FAM47E FAM78A FAM89A FANCE FAT3 FBF1 FBLL1 FBRSL1 FBXL19 FBXO47 FBXW4 FCN1 FCSK FERD3L FERMT1 FFAR4 FGF17 FGF18 FGFBP1 FGR FHAD1 FHDC1 FIGN FKBP14 FLOT1 FLT4 FLVCR2 FMN1 FMNL2 FMOD FN3K FN3KRP FNDC5 FNDC7 FOLR3 FOSL2 FOXI2 FOXJ1 FOXK1 FOXK2 FOXN1 FOXN3 FOXN4 FOXP1 FOXS1 FREM3 FRMD4A FRY FSCN1 FSD2 FUBP1 FUT4 FZD9 GADL1 GAL3ST1 GAL3ST2 GALNS GALNT15 GALNT18 GALNT9 GALR3 GAREM2 GARIN1B GARIN5B GAS2L2 GATA4 GATB GATM GBX1 GCK GCKR GDPD4 GDPD5 GET4 GFAP GGCT GGN GGT7 GHITM GJA1 GJA3 GJA4 GJA5 GJB2 GJC2 GK2 GKN2 GLIS1 GLP1R GLP2R GLT1D1 GLT8D2 GMDS GMPS GNA11 GNA12 GNA14 GNAI2 GNB2 GNB5 GNE GNG2 GNG7 GNPNAT1 GOLGA6B GOLPH3 GPA33 GPC2 GPD2 GPHA2 GPR143 GPR150 GPR157 GPR176 GPR25 GPR37L1 GPR55 GPR61 GPR78 GPR88 GPX6 GRAMD2A GRAMD4 GRAP2 GRHL2 GRID2 GRID2IP GRIN2B GRIN2C GRIN3B GRK1 GRK5 GRM4 GRM6 GRTP1 GSC GSDMA GTF2B GUCA1A GXYLT2 H1-1 HAPLN2 HAPLN3 HAPLN4 HBA1 HBP1 HCN2 HCRTR2 HDAC4 HELLS HELZ2 HEPACAM2 HERC2 HEY2 HHATL HHEX HIBADH HIC2 HIP1 HIPK4 HK2 HK3 HLA-DRB1 HLA-E HLCS HMG20A HMOX1 HMX2 HNF1A HOMER3 HORMAD2 HOXB3 HOXC10 HOXC11 HOXD9 HRK HS3ST3B1 HS3ST4 HS3ST6 HS6ST1 HSPA12B HSPB3 HSPB8 HSPE1 HSPG2 HTR1B HTR3B HTR3E HTR6 HTRA1 HTT ICAM1 IDUA IFITM1 IFITM2 IFITM3 IFITM5 IFT140 IGF2BP3 IGFN1 IGSF21 IL16 IL17B IL17C IL17RD IL17REL IL22RA1 IL2RB IL40 IL4R IL7 ILDR1 ILDR2 IMMP2L INHBC INHBE INO80E INPP5A IQCF1 IQCF5 IQCH IQGAP1 IQSEC1 IQUB IRF1 IRGM IRS1 ISCA1 ISG20 ITGA1 ITGA11 ITGA9 ITGAE ITGB3 ITGB5 ITGB7 ITGBL1 ITIH6 ITK ITPR3 ITPRID1 ITPRIP JAG1 JPH1 JPH3 KANK4 KAZALD1 KBTBD6 KCNA10 KCNC3 KCNE2 KCNG1 KCNG2 KCNG4 KCNH3 KCNIP3 KCNJ10 KCNJ2 KCNJ6 KCNK10 KCNK2 KCNS2 KCNT1 KCTD5 KDM4B KHDRBS1 KIAA0513 KIAA1614 KIAA1671 KIAA1755 KIF14 KIF1A KIF26A KIF5B KIF7 KISS1 KL KLC3 KLF11 KLF15 KLF2 KLHDC4 KLHDC8B KLHL40 KLK14 KLRG2 KMO KNDC1 KPNA7 KRABD3 KRT1 KRT12 KRT14 KRT16 KRT17 KRT19 KRT2 KRT20 KRT3 KRT31 KRT32 KRT33A KRT33B KRT34 KRT35 KRT37 KRT38 KRT4 KRT40 KRT7 KRT73 KRT74 KRT76 KRT77 KRT78 KRT79 KRT8 KRT81 KRT83 KRT85 KRT86 KRT9 KRTAP17-1 KRTAP4-1 KRTAP4-3 KRTAP4-4 KRTAP4-5 KRTAP5-11 KRTAP5-8 KRTAP9-2 KSR1 KSR2 LAMC3 LAPTM4B LARP1 LASP1 LBP LBX2 LCK LCN1 LCNL1 LCTL LDLRAD1 LDLRAD2 LDLRAP1 LECT2 LEFTY1 LEFTY2 LGALS2 LHX3 LIAT1 LIMD1 LIME1 LIMS2 LMAN1L LMAN2 LMF1 LMO2 LMO4 LMO7 LMOD1 LMTK1 LMTK3 LMX1A LONP1 LOXHD1 LRP1B LRP2 LRP5 LRPAP1 LRRC10B LRRC14 LRRC3 LRRC34 LRRC3B LRRC4B LRRC71 LRRC74A LRRK1 LRRN4 LRRN4CL LTBP2 LY6D LY6G5C LY6G6C LY6G6D LY6G6F LY75 LYL1 LYPD2 LYPD6B LYRM9 LYSMD4 LYVE1 LYZL4 LZTS2 M1AP MAB21L4 MACROD1 MAGI2 MAJIN MAML2 MAN1B1 MAN1C1 MAN2B2 MAP10 MAP3K13 MAP3K6 MAP7 MAPK15 MAPK8IP1 MAPRE3 MASP1 MAT1A MAT2B MATCAP1 MATCAP2 MBD3 MBL2 MC1R MC5R MCF2L2 MCPH1 MDGA1 MDGA2 MDN1 MEGF11 MEGF6 MERTK MESP2 METTL24 MEX3A MEX3B MFAP4 MFSD8 MGMT MICAL2 MICAL3 MIDEAS MIOX MISP MKLN1 MLST8 MMP14 MMP15 MMP9 MNT MOB3A MOCOS MORN1 MPL MPP2 MPPED1 MPZ MRC2 MROH6 MRPL49 MSI1 MUC13 MUC16 MUC2 MUC20 MUC5B MUC6 MVB12B MVD MX2 MXD4 MXRA8 MYADML2 MYBPC3 MYCBPAP MYCN MYH10 MYH6 MYH7 MYH7B MYL2 MYL3 MYL7 MYLK2 MYO15A MYO1G MYO5C MYO7B MYORG MYT1L N4BP1 N4BP3 NAA11 NAALADL1 NAALADL2 NAB2 NACC2 NADK NADSYN1 NANOS2 NANP NAPG NAPSA NAV2 NBAS NCAM2 NCAN NCKAP1L NCR2 NDUFA9 NDUFB10 NDUFS7 NECTIN4 NEK5 NEURL1 NEURL1B NEURL3 NEUROD1 NEUROD6 NFE2 NFIB NFIX NFKBIE NHLH1 NHLRC1 NHSL3 NID2 NINJ2 NIPAL3 NIPSNAP3A NKAIN4 NKPD1 NKX2-2 NLGN1 NLGN2 NLRC5 NLRP12 NMUR1 NODAL NOS3 NOTCH1 NOTCH3 NPAP1 NPC2 NPEPL1 NPFFR1 NPHP4 NPHS2 NPL NPM2 NPPA NPPB NPSR1 NPW NQO2 NR1H2 NRG1 NRG4 NRIP1 NRIP3 NRM NRN1L NRXN3 NSMCE1 NT5C1A NT5DC3 NT5M NTF4 NTM NTN1 NTNG2 NTPCR NTSR2 NUAK2 NUCLEOLIN NUDT16 NUP210 NUP85 NXF3 NXPH1 NYAP1 OAS3 OAZ1 OCA2 OCM OCSTAMP ODC1 OGFR OLFM2 OPCML OPLAH OPN3 OR13J1 OR2B2 OR8H1 ORMDL3 OTOF OTOP3 OTUD7A OVOL1 OXT P2RX1 P4HA3 PACS1 PACSIN1 PADI4 PADI6 PAFAH2 PAG1 PALD1 PAPSS1 PAQR4 PAQR5 PAQR9 PARD3 PARP4 PARVA PATL2 PAX1 PAX5 PBX4 PCBD2 PCBP1 PCDHB10 PCDHB12 PCDHB13 PCDHB14 PCDHB15 PCDHB16 PCDHB4 PCDHB6 PCDHB7 PCDHB9 PCGF3 PCK1 PCNT PCNX2 PCOLCE PCSK4 PCSK9 PDCD1 PDCD1LG2 PDE11A PDE4DIP PDE6A PDE6C PDGFB PDGFRA PDGFRB PDLIM2 PDSS1 PDSS2 PDYN PDZD2 PDZD7 PDZD9 PDZK1IP1 PEAR1 PEBP4 PECAM1 PEX14 PEX7 PFN3 PGAM2 PGBD5 PGGHG PGPEP1 PIEZO1 PIGV PIGZ PIK3AP1 PIK3C2B PIK3CD PINK1 PIP5K1C PIPOX PIRT PITPNM2 PITX3 PIWIL3 PKNOX2 PLA2G12B PLA2G2E PLA2G3 PLA2G4D PLA2G4E PLAC9 PLBD1 PLCB3 PLCD3 PLCE1 PLCG2 PLD6 PLEKHH3 PLK1 PLK3 PLP2 PLPP4 PLSCR2 PLVAP PLXDC1 PLXDC2 PLXNA1 PLXNA2 PLXNC1 PMAIP1 PML PMM1 PMP22 PNKD PNKP PNPLA2 PNPLA5 PNPO PODXL2 POLE4 POMGNT2 POR POU2F3 PPARGC1B PPDPF PPFIA4 PPL PPM1H PPP1R11 PPP1R14A PPP1R15A PPP1R1B PPP6R2 PPRC1 PPY PRAC2 PRCD PRDM2 PRDM8 PREX1 PRICKLE1 PRIMA1 PRKAG2 PRKCH PRKCZ PRM1 PRM2 PRM3 PROK1 PROS1 PROSER2 PRR15L PRR29 PRR35 PRRG2 PRRT1 PRSS8 PRTG PRTN3 PRUNE2 PSCA PSD3 PSMB4 PSORS1C1 PSTPIP2 PTCD3 PTCRA PTDSS2 PTGDR PTGDR2 PTGDS PTGER1 PTGES3 PTGIS PTH1R PTOV1 PTPRE PTPRG PVALB PXDN QPCT QTGAL R3HCC1 RAB11B RAB13 RAB19 RAB32 RAB3IL1 RAB40C RAB42 RAB43 RAB4A RAB8B RAC2 RAD21L1 RADIL RALB RALGAPA2 RALGPS2 RASA3 RASAL1 RASD2 RASGEF1C RASL10B RBFOX3 RBM15B RBM20 RBM4 RBM47 RBP4 RDH12 REC114 REEP6 REN RESP18 RETREG1 RETSAT RFTN1 RGCC RGS14 RGS22 RGS5 RHBDF1 RHBDL2 RHCG RHEB RHEX RHOD RHOU RIIAD1 RIMBP2 RIMS1 RIMS3 RIN1 RIN3 RIPK1 RIPK3 RIPK4 RLBP1 RLN3 RND1 RNF130 RNF150 RNF183 RNF186 RNF207 RNF213 RNF222 RNF44 ROBO3 ROBO4 ROPN1 RORA RP1L1 RPH3AL RPL15 RPL22 RPL23 RPL3L RPS15 RPS6 RPS6KA1 RPS7 RPSA2 RRM2 RRN3 RRP1B RSF1 RSPH6A RSPO1 RTL1 RTN4RL2 RTP5 RUFY4 RUNX1T1 RUVBL1 RXRA RXRB S100A16 S100B S1PR4 SACK1F SACK1H SAFB2 SAMD9 SAMD9L SAXO1 SBF2 SCAMP4 SCARA5 SCARB2 SCD SCFD2 SCGB3A1 SCN2B SCN4A SCOC SCRT1 SCRT2 SCUBE1 SDCBP2 SDK1 SDK2 SEC14L3 SEC31B SECTM1 SELPLG SEMA3F SEPHS2 SEPTIN4 SEPTIN9 SERPINA12 SERPINB6 SERPINB9 SERTM1 SET SFMBT2 SFN SFRP1 SFRP5 SFTPA2 SFTPD SFXN5 SH2B2 SH2B3 SH2D1B SH3BP4 SH3RF3 SH3TC1 SHANK1 SHANK3 SHISA3 SHISA5 SHLD2 SIGLEC1 SIPA1 SIPA1L3 SKI SKIC2 SLAMF1 SLC10A2 SLC11A1 SLC16A4 SLC16A5 SLC17A5 SLC17A7 SLC17A9 SLC18A2 SLC22A16 SLC22A23 SLC24A3 SLC25A10 SLC25A22 SLC25A35 SLC27A1 SLC29A2 SLC29A3 SLC2A4RG SLC2A7 SLC30A3 SLC33A2 SLC34A1 SLC35F3 SLC35F4 SLC36A2 SLC38A3 SLC38A5 SLC38A9 SLC3A1 SLC43A1 SLC44A2 SLC44A4 SLC45A1 SLC45A4 SLC47A1 SLC49A3 SLC4A1 SLC4A9 SLC5A1 SLC5A11 SLC5A4 SLC60A1 SLC66A3 SLC6A11 SLC6A13 SLC6A16 SLC6A17 SLC6A18 SLC6A19 SLC6A3 SLC6A4 SLC7A1 SLC7A10 SLC7A4 SLC7A5 SLC9A3 SLC9A9 SLC9D1 SLCO4A1 SLCO4C1 SLFN12L SLIT3 SLITRK5 SLURP1 SMAD3 SMAD7 SMARCC1 SMCHD1 SMCO4 SMIM15 SMIM3 SMPD3 SMUG1 SNAP47 SNED1 SNTB2 SNTG2 SNX25 SNX29 SNX31 SNX33 SNX8 SOAT2 SORCS2 SOST SOX10 SOX13 SOX18 SOX5 SP140L SP2 SP9 SPACA3 SPATA16 SPATA20 SPATA21 SPATA2L SPATA3 SPATA31F1 SPATA33 SPATA46 SPATS1 SPDEF SPDYC SPEG SPEM2 SPICE1 SPOCD1 SPOCK2 SPRED2 SPSB4 SPTBN2 SPTBN4 SPTBN5 SPTLC2 SRARP SRCIN1 SRGN SRMS SRR SRRM3 SRSF7 SSH2 SSRP1 SSTR3 ST14 ST6GALNAC1 ST8SIA3 ST8SIA5 STAB2 STAC2 STAG3 STAMBPL1 STARD10 STAT4 STAT5A STK10 STK32C STK40 STMN3 STOX2 STPG4 STRA8 STX18 STX1B STX8 STXBP5L SUB1 SUCLG2 SUFU SUSD3 SUSD5 SUSD6 SYCE1 SYNDIG1L SYNE3 SYNPO SYNPO2 SYPL2 SYT13 SYT2 SYT5 SYT7 SYT8 SYTL3 TAB3 TACC1 TACR2 TADA2B TAF1D TAF4 TAF8 TAFA2 TANC2 TANGO6 TAS1R2 TAS1R3 TAS2R16 TBC1D1 TBC1D10C TBC1D16 TBC1D26 TBC1D28 TBCB TBKBP1 TBX15 TCEA2 TCEAL6 TCERG1L TCF15 TCF23 TCF25 TCF7L1 TCFL5 TCHH TEAD1 TEAD3 TECR TECTA TEKT5 TELO2 TENM4 TENT4A TENT5B TERB2 TEX2 TFAP2A TFAP2B TFAP2D TG TGFB1 TGIF2 TGM3 TGM7 THBS2 THOP1 THSD4 THY1 TIE1 TIFAB TIMP2 TINAGL1 TJP3 TLCD2 TLL2 TLN2 TLR9 TM4SF18 TM4SF5 TM6SF2 TMBIM4 TMC8 TMCC2 TMCO4 TMEM114 TMEM115 TMEM121 TMEM125 TMEM132C TMEM132D TMEM154 TMEM185B TMEM200B TMEM200C TMEM229B TMEM233 TMEM266 TMEM270 TMEM37 TMEM40 TMEM61 TMEM63A TMEM92 TMEM97 TMIE TMIGD1 TMPRSS13 TMPRSS6 TMPRSS9 TMTC1 TNFRSF10A TNFRSF10D TNFRSF13B TNFRSF1B TNFRSF4 TNFRSF8 TNFSF10 TNN TNNC1 TNP2 TNS3 TNS4 TOLLIP TOMM20 TOP6BL TOR4A TOX3 TPRG1 TRA2A TRABD TRABD2A TRADD TRAF1 TRAM1 TRAM2 TRAPPC12 TREM2 TRHR TRIL TRIM27 TRIM29 TRIM40 TRIM50 TRIM63 TRIM71 TRIM72 TRIO TRIP10 TRIP6 TRIR TRPM2 TRPM8 TRPV3 TSC22D3 TSNARE1 TSPAN33 TSPAN5 TTBK1 TTC12 TTC22 TTC24 TTC39C TTLL10 TTLL8 TTYH2 TTYH3 TULP1 TWIST2 TXLNB TXNRD1 TYK2 UBASH3B UBE2B UBE2D1 UBE3D UBTD1 UBXN10 UCN3 UNC13A UNC13D UNC5A UNC5B UNK UPK2 USHBP1 USP12 USP18 USP36 USP40 USP44 UST UTRN UTS2R VANGL2 VARS1 VAX2 VIL1 VIPR1 VIPR2 VOPP1 VPREB1 VPS52 VRTN VSTM5 VWA3A VWA7 VWA8 VWDE WDFY1 WDR27 WDR49 WDR70 WDR88 WDR93 WFDC3 WFIKKN2 WNT10A WNT10B WNT2B WNT3 WNT4 WNT6 WNT7A WNT7B WNT8A WNT9B WSCD2 WTIP XCL1 XCL2 XDH XIRP1 XKR4 XXYLT1 XYLT1 YBX1 YIPF1 YWHAG YWHAQ ZAP70 ZBBX ZBTB12 ZBTB3 ZBTB46 ZC2HC1A ZC3H18 ZC3H3 ZCCHC12 ZCCHC14 ZDHHC1 ZFAND3 ZFP36 ZFP42 ZFP64 ZFPM1 ZFR2 ZFYVE21 ZFYVE28 ZG16 ZHX2 ZMYND19 ZNF106 ZNF251 ZNF277 ZNF280B ZNF296 ZNF396 ZNF423 ZNF467 ZNF487 ZNF518B ZNF536 ZNF549 ZNF592 ZNF648 ZNF775 ZNF843 ZNF862 ZNRF1 ZP1 ZP2 ZSCAN5A ZYG11A ZZEF1
